Source: Rummagene, which extracts columns of genes from supplementary tables. Genes are given as human symbols even where the study used another organism, and not in the table's order.

Genes (8): IRAK2 IL15 CD28 PDCD6IP TRAF3 E2F3 DEDD LITAF
Column: 1479-5876-11-71.nxml--Target_gene
Caption: selected 8 putative target genes, which are involved in activities of T cells (Table **2**)  The list of predicted target genes of miRNA-15b after selectionCD28TRAF3DEDDIRAK2E2F3PDCD6IPLITAFIL-15

Paper: PMC3608092
